Paper: PMC8329659 (part 3 of 4)
Gene lists read by software from the paper's tables and supplementary files (Rummagene). Names were converted to human gene symbols, whatever the organism studied; row order is not kept.

Column: DataSheet_2.xlsx-Table_S2-Unnamed_102
Caption: cell-related genes were obtained from Bindea et al. (24) and Robert L (25). ( **Table S1**)  Click here for additional data file
Genes (15): CXCR4, DRAM1, FUCA1, HLA-DQA1, ITGB2, ITIH3, LHX9, LIF, NHEJ1, P4HA1, PPP1R3C, RELA, SIRT6, SQSTM1, TLR3

Column: DataSheet_2.xlsx-Table_S2-Unnamed_103
Caption: cell-related genes were obtained from Bindea et al. (24) and Robert L (25). ( **Table S1**)  Click here for additional data file
Genes (15): ACACA, AK4, APLNR, APOC1, BTG3, CFB, DPYSL4, EGF, GCH1, GPR65, KDELR3, NUDT1, RPL18, SLIT3, WEE1

Column: DataSheet_2.xlsx-Table_S2-Unnamed_104
Caption: cell-related genes were obtained from Bindea et al. (24) and Robert L (25). ( **Table S1**)  Click here for additional data file
Genes (15): BTC, CEBPA, DUT, GADD45B, KDELR3, LAMA1, MSH5, OSMR, PNP, PRKCD, RARA, SLC1A4, SLC1A5, SMAD2, TALDO1

Column: DataSheet_2.xlsx-Table_S2-Unnamed_105
Caption: cell-related genes were obtained from Bindea et al. (24) and Robert L (25). ( **Table S1**)  Click here for additional data file
Genes (15): CCL7, CD14, DPYSL4, DTNA, IGF2R, IL10RA, ITGAM, KIF13B, KYNU, PAK4, PMEPA1, PPP1R15A, RRM2B, TEX15, TOMM40

Column: DataSheet_2.xlsx-Table_S2-Unnamed_106
Caption: cell-related genes were obtained from Bindea et al. (24) and Robert L (25). ( **Table S1**)  Click here for additional data file
Genes (14): ADORA2B, CD69, CKAP4, CLPS, COL8A2, DGKH, G0S2, MXD1, POLB, PSEN1, PTPN6, PTPRR, SLC6A6, VLDLR

Column: DataSheet_2.xlsx-Table_S2-Unnamed_107
Caption: cell-related genes were obtained from Bindea et al. (24) and Robert L (25). ( **Table S1**)  Click here for additional data file
Genes (14): BTG1, CCL20, CCR4, CD44, ENTPD7, FBN2, GPR183, HS3ST1, LTF, PEA15, POLG, PPIA, SPPL2A, TRAFD1

Column: DataSheet_2.xlsx-Table_S2-Unnamed_108
Caption: cell-related genes were obtained from Bindea et al. (24) and Robert L (25). ( **Table S1**)  Click here for additional data file
Genes (14): ADD3, AGL, ARG1, ATP2B1, CAVIN1, CD44, CLSTN3, DNAJC3, IGFBP2, IL4R, MAFF, MCL1, OSGIN1, POLD1

Column: DataSheet_2.xlsx-Table_S2-Unnamed_109
Caption: cell-related genes were obtained from Bindea et al. (24) and Robert L (25). ( **Table S1**)  Click here for additional data file
Genes (14): ANKRA2, CASP2, CYP11B2, KCNIP2, ME1, NR3C1, P2RX4, PFN2, PNPT1, POLE, RETN, SOX9, TNFRSF1B, VEGFA

Column: DataSheet_2.xlsx-Table_S2-Unnamed_110
Caption: cell-related genes were obtained from Bindea et al. (24) and Robert L (25). ( **Table S1**)  Click here for additional data file
Genes (14): BEST1, CCNF, CLDN16, CTH, DDIT4, DHX58, GATA1, HBEGF, KLF4, KLF6, MAP2K3, PC, PCLO, SDC4

Column: DataSheet_2.xlsx-Table_S2-Unnamed_111
Caption: cell-related genes were obtained from Bindea et al. (24) and Robert L (25). ( **Table S1**)  Click here for additional data file
Genes (14): BTG1, CD44, CDKN1A, DOCK10, GPC3, GPC4, HSD11B2, IDUA, KLF6, MMD, PLCB2, RAD51C, REV3L, SLC37A4

Column: DataSheet_2.xlsx-Table_S2-Unnamed_112
Caption: cell-related genes were obtained from Bindea et al. (24) and Robert L (25). ( **Table S1**)  Click here for additional data file
Genes (13): ALDOA, ARL4A, BMP2, CASP6, CASP8, CCN1, COQ8A, GADD45B, ITGB4, MAD2L2, PDCD1LG2, SCN1B, SH2B3

Column: DataSheet_2.xlsx-Table_S2-Unnamed_113
Caption: cell-related genes were obtained from Bindea et al. (24) and Robert L (25). ( **Table S1**)  Click here for additional data file
Genes (14): ACVR1B, BTG2, CXCL8, GLCE, H2BC3, HMGB2, HNF1A, HOPX, IFI30, POLH, RABIF, TANK, TNFAIP3, TRIB3

Column: DataSheet_2.xlsx-Table_S2-Unnamed_114
Caption: cell-related genes were obtained from Bindea et al. (24) and Robert L (25). ( **Table S1**)  Click here for additional data file
Genes (14): CA12, CCL2, COPB2, FGF22, GLIPR1, GPR83, HOXD11, HPN, IFIT2, INHBB, PLPPR4, POLI, SRC, UFM1

Column: DataSheet_2.xlsx-Table_S2-Unnamed_115
Caption: cell-related genes were obtained from Bindea et al. (24) and Robert L (25). ( **Table S1**)  Click here for additional data file
Genes (14): ANPEP, CCNG1, DSC2, FGL2, H1-0, HEXA, HPCAL4, IL18, ITGA6, POLQ, SEMA4D, TFCP2L1, TRIB1, VAMP8

Column: DataSheet_2.xlsx-Table_S2-Unnamed_116
Caption: cell-related genes were obtained from Bindea et al. (24) and Robert L (25). ( **Table S1**)  Click here for additional data file
Genes (14): BGN, CASP7, CD46, CD48, F2RL1, HS6ST2, KLF6, OXT, P3H1, POLK, STC1, TGFBR3, TUBB2A, VWA5A

Column: DataSheet_2.xlsx-Table_S2-Unnamed_117
Caption: cell-related genes were obtained from Bindea et al. (24) and Robert L (25). ( **Table S1**)  Click here for additional data file
Genes (14): ABAT, ANXA10, CD48, CDK1, DRC1, EBP, IRF1, KCND1, NMT1, POLL, PPP1R15A, PRDM4, SECTM1, VEGFC

Column: DataSheet_2.xlsx-Table_S2-Unnamed_118
Caption: cell-related genes were obtained from Bindea et al. (24) and Robert L (25). ( **Table S1**)  Click here for additional data file
Genes (14): CTSD, CXCR6, FOS, GNAI3, IL15RA, MACROH2A2, MMP14, PGM2, PLOD1, POLM, PSMC6, SELP, TSPAN13, TXNIP

Column: DataSheet_2.xlsx-Table_S2-Unnamed_119
Caption: cell-related genes were obtained from Bindea et al. (24) and Robert L (25). ( **Table S1**)  Click here for additional data file
Genes (14): ANKH, C9, CD40, FDXR, GLIPR2, MTMR10, NRIP2, OLR1, PIM1, POLN, PTPRE, SDC2, SGCD, SLC1A2

Column: DataSheet_2.xlsx-Table_S2-Unnamed_120
Caption: cell-related genes were obtained from Bindea et al. (24) and Robert L (25). ( **Table S1**)  Click here for additional data file
Genes (14): CFH, FEN1, GMPPB, GP1BA, HINT1, PLOD1, PPP2CB, PRDX5, RGS11, RHOB, RHOT2, RRM2, SMPDL3A, TRAFD1

Column: DataSheet_2.xlsx-Table_S2-Unnamed_121
Caption: cell-related genes were obtained from Bindea et al. (24) and Robert L (25). ( **Table S1**)  Click here for additional data file
Genes (14): ALOX15B, AREG, CPEB3, CYLD, DHCR24, FAN1, HLA-DRB1, IRF2, LAT2, MATN3, NAGK, PAXIP1, PLSCR1, TAPBP

Column: DataSheet_2.xlsx-Table_S2-Unnamed_122
Caption: cell-related genes were obtained from Bindea et al. (24) and Robert L (25). ( **Table S1**)  Click here for additional data file
Genes (14): CDKN1B, ERO1A, FURIN, FYN, GBP6, GSTM1, MYL9, NINJ1, NSDHL, PSMC4, RGS16, TG, TREX1, VDR

Column: DataSheet_2.xlsx-Table_S2-Unnamed_123
Caption: cell-related genes were obtained from Bindea et al. (24) and Robert L (25). ( **Table S1**)  Click here for additional data file
Genes (14): BRS3, CTH, ELP1, EXO1, GSR, JAK2, LCP2, PTPRJ, RARS1, RELN, SERPINB6, SLAMF1, SLC6A8, ZBTB10

Column: DataSheet_2.xlsx-Table_S2-Unnamed_124
Caption: cell-related genes were obtained from Bindea et al. (24) and Robert L (25). ( **Table S1**)  Click here for additional data file
Genes (14): APTX, BGN, CALU, HLA-G, KCNN4, LCK, NUDT11, PLA2G4A, PLPP3, PSME3, SLC16A3, TKTL1, TNFSF11, WWP1

Column: DataSheet_2.xlsx-Table_S2-Unnamed_125
Caption: cell-related genes were obtained from Bindea et al. (24) and Robert L (25). ( **Table S1**)  Click here for additional data file
Genes (14): BCL2L1, CFP, ENDOV, FSHB, GLRX, GPX4, HIF1A, KLF4, MT1E, MT2A, NUPR1, PRCP, PRRX1, TMEM176A

Column: DataSheet_2.xlsx-Table_S2-Unnamed_126
Caption: cell-related genes were obtained from Bindea et al. (24) and Robert L (25). ( **Table S1**)  Click here for additional data file
Genes (14): AHR, ATP7A, CXCL11, GNA15, IDUA, LRRC8C, MAP4K1, POLR3G, RIPK1, SRD5A3, TCN2, TNFRSF12A, UBE2A, USP8

Column: DataSheet_2.xlsx-Table_S2-Unnamed_127
Caption: cell-related genes were obtained from Bindea et al. (24) and Robert L (25). ( **Table S1**)  Click here for additional data file
Genes (14): ACACA, CCNE1, CDKN2AIP, FMOD, KLRK1, MGMT, MT2A, NMI, PTGS2, RHOG, SAT1, SDC3, TNNI3, UBE2B

Column: DataSheet_2.xlsx-Table_S2-Unnamed_128
Caption: cell-related genes were obtained from Bindea et al. (24) and Robert L (25). ( **Table S1**)  Click here for additional data file
Genes (14): CASP3, CSF1, GTF3C5, HDLBP, ID2, IL33, L3MBTL4, POM121, PPT1, QDPR, RAD18, RHOG, SDC3, UPP1

Column: DataSheet_2.xlsx-Table_S2-Unnamed_129
Caption: cell-related genes were obtained from Bindea et al. (24) and Robert L (25). ( **Table S1**)  Click here for additional data file
Genes (14): COL5A1, F2, GEM, GPR183, LAMP2, MAFB, MCM2, PSMB2, SH3BGRL2, SHPRH, TFF2, TIPARP, TPBG, ZNF365

Column: DataSheet_2.xlsx-Table_S2-Unnamed_130
Caption: cell-related genes were obtained from Bindea et al. (24) and Robert L (25). ( **Table S1**)  Click here for additional data file
Genes (14): CLDN9, EPHA2, HLTF, IL6, LCP1, NPFFR2, PIM1, PKP1, PLAUR, PMEPA1, PSMD12, SNX9, SSTR4, TDRD7

Column: DataSheet_2.xlsx-Table_S2-Unnamed_131
Caption: cell-related genes were obtained from Bindea et al. (24) and Robert L (25). ( **Table S1**)  Click here for additional data file
Genes (13): ANXA2, COPZ2, CXCL1, HIF1A, IFNAR1, JUN, MYLK, NGF, PLEC, PTPRE, RNF168, SC5D, TFF3

Column: DataSheet_2.xlsx-Table_S2-Unnamed_132
Caption: cell-related genes were obtained from Bindea et al. (24) and Robert L (25). ( **Table S1**)  Click here for additional data file
Genes (14): BMP2, CA2, CANX, EIF4E3, F3, ICOSLG, IFITM3, MAPKAPK3, PDCD1, PGAM2, SPRTN, STC1, TGFB1, TLR2

Column: DataSheet_2.xlsx-Table_S2-Unnamed_133
Caption: cell-related genes were obtained from Bindea et al. (24) and Robert L (25). ( **Table S1**)  Click here for additional data file
Genes (14): ACKR3, DDIT3, GNAI2, ICOS, KIF20A, RASGRP1, RNASEL, RNF8, RPN1, SERPINA3, SFRP1, SLC16A7, SLC7A11, VAMP8

Column: DataSheet_2.xlsx-Table_S2-Unnamed_134
Caption: cell-related genes were obtained from Bindea et al. (24) and Robert L (25). ( **Table S1**)  Click here for additional data file
Genes (14): ALCAM, CASP9, EMP1, GYS2, HSPA4, IFITM1, KCNE2, KLF10, PFKP, PLOD3, PRKCA, RGS16, RNF4, SERTAD3

Column: DataSheet_2.xlsx-Table_S2-Unnamed_135
Caption: cell-related genes were obtained from Bindea et al. (24) and Robert L (25). ( **Table S1**)  Click here for additional data file
Genes (13): CAV1, CD38, CTSS, IL6, IRAK1, KCNJ2, LTB, MARCKS, MFSD6, NIBAN1, SLC37A4, UBE2V2, XPNPEP1

Column: DataSheet_2.xlsx-Table_S2-Unnamed_136
Caption: cell-related genes were obtained from Bindea et al. (24) and Robert L (25). ( **Table S1**)  Click here for additional data file
Genes (14): ABCC5, APLP1, CXCR4, DNM1L, ENPP1, KLHDC8A, LAMB3, LHPP, LY6E, PLSCR1, TBK1, UBE2N, USP12, ZBP1

Column: DataSheet_2.xlsx-Table_S2-Unnamed_137
Caption: cell-related genes were obtained from Bindea et al. (24) and Robert L (25). ( **Table S1**)  Click here for additional data file
Genes (14): ANXA1, BANK1, CEBPB, CNTFR, CPE, EFNA3, FBLN2, H2AX, IL18R1, IL33R, IRF7, SDHC, SEC11A, UPP1

Column: DataSheet_2.xlsx-Table_S2-Unnamed_138
Caption: cell-related genes were obtained from Bindea et al. (24) and Robert L (25). ( **Table S1**)  Click here for additional data file
Genes (14): BCAT1, CD55, CD81, CHAF1A, CP, IL10, IL5, MSX1, MYO1C, NASP, SPARCL1, TOP2A, TOR1B, TRIP10

Column: DataSheet_2.xlsx-Table_S2-Unnamed_139
Caption: cell-related genes were obtained from Bindea et al. (24) and Robert L (25). ( **Table S1**)  Click here for additional data file
Genes (14): ABCB1, AURKA, F2RL1, HSPA5, IFNGR1, ISG20, KCNA3, KLF7, LIF, NPHS1, PSMB5, PTX3, RBCK1, SETMAR

Column: DataSheet_2.xlsx-Table_S2-Unnamed_140
Caption: cell-related genes were obtained from Bindea et al. (24) and Robert L (25). ( **Table S1**)  Click here for additional data file
Genes (14): B3GNT3, BLM, CCN2, FZD8, GNB2, HAS2, KLF9, PDE4B, PLIN2, PSMD13, RPL36, SCGB1A1, SLC20A1, USH1C

Column: DataSheet_2.xlsx-Table_S2-Unnamed_141
Caption: cell-related genes were obtained from Bindea et al. (24) and Robert L (25). ( **Table S1**)  Click here for additional data file
Genes (14): CCDC106, CHST3, CSF2RA, DCBLD2, DYRK2, FAM162A, IL18R1, ISG20, JUN, LDLR, MADD, MVP, PGM1, WRN

Column: DataSheet_2.xlsx-Table_S2-Unnamed_142
Caption: cell-related genes were obtained from Bindea et al. (24) and Robert L (25). ( **Table S1**)  Click here for additional data file
Genes (14): AHNAK, BTBD3, FERMT2, IL7, LAMP3, LDHC, PAX3, PLA2G7, PLK1, PPP2R5B, RECQL4, RNF19B, TGIF1, TPD52

Column: DataSheet_2.xlsx-Table_S2-Unnamed_143
Caption: cell-related genes were obtained from Bindea et al. (24) and Robert L (25). ( **Table S1**)  Click here for additional data file
Genes (14): ARPP19, ATM, BCAP31, BPGM, CDK5R1, DKK1, GLRX, IL2RG, LXN, PRKCH, RNF19B, S100A12, VIP, VPREB1

Column: DataSheet_2.xlsx-Table_S2-Unnamed_144
Caption: cell-related genes were obtained from Bindea et al. (24) and Robert L (25). ( **Table S1**)  Click here for additional data file
Genes (14): B4GALNT2, CD70, CENPA, CMTR1, COPS5, DCLRE1A, DNMBP, DRAM1, ERBB3, GRB2, SNAI2, STEAP3, TNFRSF8, TSHB

Column: DataSheet_2.xlsx-Table_S2-Unnamed_145
Caption: cell-related genes were obtained from Bindea et al. (24) and Robert L (25). ( **Table S1**)  Click here for additional data file
Genes (14): AUTS2, B4GALT1, CACNA1F, DCLRE1B, DST, ETF1, HOMER1, IL10RA, NEDD9, PHEX, PITPNC1, PPARGC1A, RGS1, SYNGR2

Column: DataSheet_2.xlsx-Table_S2-Unnamed_146
Caption: cell-related genes were obtained from Bindea et al. (24) and Robert L (25). ( **Table S1**)  Click here for additional data file
Genes (14): AKR1B10, B2M, BCL2, BIK, DNAJB4, EREG, GALM, GNGT2, GSK3B, RPA4, SAT1, SLC31A1, SLC35D1, TPM4

Column: DataSheet_2.xlsx-Table_S2-Unnamed_147
Caption: cell-related genes were obtained from Bindea et al. (24) and Robert L (25). ( **Table S1**)  Click here for additional data file
Genes (14): ADRM1, CSF2, CYB5A, DCN, DOCK4, GCNT2, NUP205, P2RX6, PDCD4, POU2F1, PRELID3B, PRPF19, RIPK2, TPRKB

Column: DataSheet_2.xlsx-Table_S2-Unnamed_148
Caption: cell-related genes were obtained from Bindea et al. (24) and Robert L (25). ( **Table S1**)  Click here for additional data file
Genes (14): BCL2L2, CD69, EOMES, EPHB2, GJA1, HAS1, HAX1, KCNMB2, KRT15, MMP12, PDE4B, RECQL, RRP8, SORD

Column: DataSheet_2.xlsx-Table_S2-Unnamed_149
Caption: cell-related genes were obtained from Bindea et al. (24) and Robert L (25). ( **Table S1**)  Click here for additional data file
Genes (14): COG2, FBXO4, FEZ1, IL1A, KCNIP3, KLHL24, MYD88, NOP2, PAX4, PHGDH, PMP22, RECQL5, SERPINE1, SNN

Column: DataSheet_2.xlsx-Table_S2-Unnamed_150
Caption: cell-related genes were obtained from Bindea et al. (24) and Robert L (25). ( **Table S1**)  Click here for additional data file
Genes (14): BTG2, CROT, ERBB2, FDX1, GMPS, HELQ, IGFBP4, IL13RA1, MXD1, PLEK, PMM1, PSMA2, PTRH2, SCARB1

Column: DataSheet_2.xlsx-Table_S2-Unnamed_151
Caption: cell-related genes were obtained from Bindea et al. (24) and Robert L (25). ( **Table S1**)  Click here for additional data file
Genes (14): AXL, COPA, DNAJA1, GPR3, MPZL2, NOL3, PIM1, RDM1, RHOH, RRP9, SLC25A1, STAT5A, TIMP2, TPD52L1

Column: DataSheet_2.xlsx-Table_S2-Unnamed_152
Caption: cell-related genes were obtained from Bindea et al. (24) and Robert L (25). ( **Table S1**)  Click here for additional data file
Genes (14): ANKH, ATR, CDC6, CLDN3, DAP3, DENND5A, EEF1E1, GRID2, IFI30, LRP1, MEFV, MMP8, NOD1, SDC2

Column: DataSheet_2.xlsx-Table_S2-Unnamed_153
Caption: cell-related genes were obtained from Bindea et al. (24) and Robert L (25). ( **Table S1**)  Click here for additional data file
Genes (14): AGRN, ATRIP, CASP6, CBR4, CCND1, CFH, DPYD, FCER1G, GM2A, ITGA2, LTA4H, MYO1E, PVR, TCL1A

Column: DataSheet_2.xlsx-Table_S2-Unnamed_154
Caption: cell-related genes were obtained from Bindea et al. (24) and Robert L (25). ( **Table S1**)  Click here for additional data file
Genes (14): CCL24, CLN6, CXCL10, DOCK2, FLNA, MDC1, NEFH, PLAG1, RBSN, RIGI, RPS12, SDF2L1, TAPBP, VHL

Column: DataSheet_2.xlsx-Table_S2-Unnamed_155
Caption: cell-related genes were obtained from Bindea et al. (24) and Robert L (25). ( **Table S1**)  Click here for additional data file
Genes (14): ANXA5, EPS8L2, FKBP2, FOXO3, GPRC5B, MFAP5, PAK1, PDE4B, PKP1, RAD1, SLC25A28, SNX14, SPHK1, TXN

Column: DataSheet_2.xlsx-Table_S2-Unnamed_156
Caption: cell-related genes were obtained from Bindea et al. (24) and Robert L (25). ( **Table S1**)  Click here for additional data file
Genes (14): CD80, CTSV, FDXR, IRF6, IRS4, LCP2, PAM, PDGFB, PTHLH, PTPN1, RABGAP1L, RAD9A, RDH11, TM4SF1

Column: DataSheet_2.xlsx-Table_S2-Unnamed_157
Caption: cell-related genes were obtained from Bindea et al. (24) and Robert L (25). ( **Table S1**)  Click here for additional data file
Genes (14): B3GALT6, BLCAP, CAPN5, CXCR4, GCA, GPX4, HUS1, IL10RA, IL12B, MALL, PDPN, TGFBR3, TNFAIP3, TNFAIP8

Column: DataSheet_2.xlsx-Table_S2-Unnamed_158
Caption: cell-related genes were obtained from Bindea et al. (24) and Robert L (25). ( **Table S1**)  Click here for additional data file
Genes (14): CCNL1, EHD1, EPHA5, ETF1, IRF7, MAP6, MKNK2, MLLT11, PKP2, RAD17, SFRP4, SLC2A5, SSPN, STRN

Column: DataSheet_2.xlsx-Table_S2-Unnamed_159
Caption: cell-related genes were obtained from Bindea et al. (24) and Robert L (25). ( **Table S1**)  Click here for additional data file
Genes (14): ABCB6, CCNA1, CD82, CHEK1, FUT4, GCLC, LGALS1, MET, NUP93, PRSS3, SOX10, SRPX, ST6GAL1, TNFSF10

Column: DataSheet_2.xlsx-Table_S2-Unnamed_160
Caption: cell-related genes were obtained from Bindea et al. (24) and Robert L (25). ( **Table S1**)  Click here for additional data file
Genes (14): ATP2A2, CCRL2, CHEK2, COL4A2, DCN, EFNA1, GUCY2D, MTHFD2, PIGR, RACK1, RGS4, SNN, SPRED2, TCEA1

Column: DataSheet_2.xlsx-Table_S2-Unnamed_161
Caption: cell-related genes were obtained from Bindea et al. (24) and Robert L (25). ( **Table S1**)  Click here for additional data file
Genes (14): AVPR1A, CACNG1, CDH6, CDKN1A, CSRP1, GLRX, GMPPA, MAP2K3, SELL, SLC31A2, SPSB1, ST14, TP53, VWA5A

Column: DataSheet_2.xlsx-Table_S2-Unnamed_162
Caption: cell-related genes were obtained from Bindea et al. (24) and Robert L (25). ( **Table S1**)  Click here for additional data file
Genes (13): ACKR3, BPNT1, FZD5, HSPD1, IRF4, PIK3R5, PSMB8, SAT1, SERPINC1, SPHK2, TCHH, TP53BP1, TSC22D1

Column: DataSheet_2.xlsx-Table_S2-Unnamed_163
Caption: cell-related genes were obtained from Bindea et al. (24) and Robert L (25). ( **Table S1**)  Click here for additional data file
Genes (13): ANG, B4GALT5, CDCP1, F13A1, HDAC3, IGFBP2, ITGA5, NFKB1, NT5E, PAM, RIF1, SERPINC1, SYTL2

Column: DataSheet_2.xlsx-Table_S2-Unnamed_164
Caption: cell-related genes were obtained from Bindea et al. (24) and Robert L (25). ( **Table S1**)  Click here for additional data file
Genes (13): ANG, BATF2, CAPN9, CCNK, DPYSL3, GPR87, MCM4, NRP1, RORA, SGMS2, SIK1, TGFBI, TOPBP1

Column: DataSheet_2.xlsx-Table_S2-Unnamed_165
Caption: cell-related genes were obtained from Bindea et al. (24) and Robert L (25). ( **Table S1**)  Click here for additional data file
Genes (13): APOBEC3F, CLCF1, CLK2, COCH, DCN, GAL3ST1, HLA-B, MARCO, PPIB, PPP1R15A, RHBDF2, SOX9, TCF7L1

Column: DataSheet_2.xlsx-Table_S2-Unnamed_166
Caption: cell-related genes were obtained from Bindea et al. (24) and Robert L (25). ( **Table S1**)  Click here for additional data file
Genes (13): ALDH7A1, CD14, CSF1, GATA3, JUP, LATS2, NFE2L2, NUDT15, PER1, SIAH2, TGFB2, TGM2, USO1

Column: DataSheet_2.xlsx-Table_S2-Unnamed_167
Caption: cell-related genes were obtained from Bindea et al. (24) and Robert L (25). ( **Table S1**)  Click here for additional data file
Genes (12): ADGRL4, DUSP5, EIF2AK2, F2RL2, FOSB, IRF5, NFKBIB, NT5E, PLAC8, SGCG, SMPX, TGFA

Column: DataSheet_2.xlsx-Table_S2-Unnamed_168
Caption: cell-related genes were obtained from Bindea et al. (24) and Robert L (25). ( **Table S1**)  Click here for additional data file
Genes (12): CASP3, FBP1, IDH1, ISCU, ITGB3, LYPD3, PER1, ROS1, SLAMF7, UCK2, UNG, ZNF277

Column: DataSheet_2.xlsx-Table_S2-Unnamed_169
Caption: cell-related genes were obtained from Bindea et al. (24) and Robert L (25). ( **Table S1**)  Click here for additional data file
Genes (12): ATP2C1, CA2, EPB41L3, GTF2H1, ISOC1, LDHB, NFAT5, PDLIM4, PNMT, PYGL, TPST2, USP16

Column: DataSheet_2.xlsx-Table_S2-Unnamed_170
Caption: cell-related genes were obtained from Bindea et al. (24) and Robert L (25). ( **Table S1**)  Click here for additional data file
Genes (12): ATP2B1, CP, CTHRC1, IFITM3, NDP, NDUFV3, P2RY14, PCSK1N, PHKG1, RPA1, SYNPO, TNNI1

Column: DataSheet_2.xlsx-Table_S2-Unnamed_171
Caption: cell-related genes were obtained from Bindea et al. (24) and Robert L (25). ( **Table S1**)  Click here for additional data file
Genes (12): BTG2, ECM2, FGF13, FUCA1, HSP90B1, IL12B, MX1, MYH9, NDST3, PSEN1, STAT3, UMPS

Column: DataSheet_2.xlsx-Table_S2-Unnamed_172
Caption: cell-related genes were obtained from Bindea et al. (24) and Robert L (25). ( **Table S1**)  Click here for additional data file
Genes (12): CDKN1C, CRLF1, ERO1A, HUWE1, IFNG, IL6ST, LIPA, MSR1, NCOA3, PLVAP, PPP2CB, RXRA

Column: DataSheet_2.xlsx-Table_S2-Unnamed_173
Caption: cell-related genes were obtained from Bindea et al. (24) and Robert L (25). ( **Table S1**)  Click here for additional data file
Genes (12): ADAM17, APP, AREG, COL6A1, GRHPR, GSR, HLA-A, NR6A1, PCSK9, PSMC4, PTPRE, SLC16A6

Column: DataSheet_2.xlsx-Table_S2-Unnamed_174
Caption: cell-related genes were obtained from Bindea et al. (24) and Robert L (25). ( **Table S1**)  Click here for additional data file
Genes (12): ABCA1, ABCB1, ACTC1, AVL9, DGKG, F2R, IL15, IL6, PCK1, PITPNB, RNF144B, TPBG

Column: DataSheet_2.xlsx-Table_S2-Unnamed_175
Caption: cell-related genes were obtained from Bindea et al. (24) and Robert L (25). ( **Table S1**)  Click here for additional data file
Genes (12): ADAMDEC1, CLCA2, EPRS1, GNG2, GZMA, HES1, INHA, MCM7, PCDH7, RNH1, RSAD2, TGFBI

Column: DataSheet_2.xlsx-Table_S2-Unnamed_176
Caption: cell-related genes were obtained from Bindea et al. (24) and Robert L (25). ( **Table S1**)  Click here for additional data file
Genes (12): ADRA2C, BCL6, CGRRF1, GALK2, GAS1, HKDC1, HSPA5, IFNAR2, IRF8, ME1, SPHK1, SRD5A1

Column: DataSheet_2.xlsx-Table_S2-Unnamed_177
Caption: cell-related genes were obtained from Bindea et al. (24) and Robert L (25). ( **Table S1**)  Click here for additional data file
Genes (12): BARD1, CD74, CSRNP2, CTH, GMFB, GUCY1B1, IL18RAP, IRS2, MAP7, NDST2, PRSS2, TUBG1

Column: DataSheet_2.xlsx-Table_S2-Unnamed_178
Caption: cell-related genes were obtained from Bindea et al. (24) and Robert L (25). ( **Table S1**)  Click here for additional data file
Genes (12): ACVR1B, AHCY, CADM1, HTR1B, IL7R, KIF2A, MTHFD2L, NEDD4L, RAPGEF6, RTP4, SCG3, SLC2A3

Column: DataSheet_2.xlsx-Table_S2-Unnamed_179
Caption: cell-related genes were obtained from Bindea et al. (24) and Robert L (25). ( **Table S1**)  Click here for additional data file
Genes (12): ADIPOR2, BMP2, CACNA1H, CASP4, CEBPD, FGF16, OXTR, PPP4C, PRAF2, RAF1, RBM4, TPBG

Column: DataSheet_2.xlsx-Table_S2-Unnamed_180
Caption: cell-related genes were obtained from Bindea et al. (24) and Robert L (25). ( **Table S1**)  Click here for additional data file
Genes (12): ANKZF1, BPGM, CCL5, CHST2, FAS, GPX2, GSTO1, IL23A, NUFIP1, SCG2, TENM2, XPNPEP1

Column: DataSheet_2.xlsx-Table_S2-Unnamed_181
Caption: cell-related genes were obtained from Bindea et al. (24) and Robert L (25). ( **Table S1**)  Click here for additional data file
Genes (12): CDC25A, CDKAL1, CTSH, CXCL6, ENG, IL6, ITGB3, KRT17, OGFR, SAP30, SMAD3, TWSG1

Column: DataSheet_2.xlsx-Table_S2-Unnamed_182
Caption: cell-related genes were obtained from Bindea et al. (24) and Robert L (25). ( **Table S1**)  Click here for additional data file
Genes (12): ARL4A, CDC42SE2, F8, GFPT2, KIF1B, MMP1, PDAP1, RBCK1, SHOX2, SLC6A6, TAP1, TM7SF3

Column: DataSheet_2.xlsx-Table_S2-Unnamed_183
Caption: cell-related genes were obtained from Bindea et al. (24) and Robert L (25). ( **Table S1**)  Click here for additional data file
Genes (12): APOA4, ELF3, MAP3K1, MSC, PLAGL1, PLAU, SELE, SGK1, SRI, STARD4, TNFAIP3, ZBTB16

Column: DataSheet_2.xlsx-Table_S2-Unnamed_184
Caption: cell-related genes were obtained from Bindea et al. (24) and Robert L (25). ( **Table S1**)  Click here for additional data file
Genes (12): APLP1, BUB1, CAPG, GNG11, IFIH1, IL6, LDHC, LYSMD2, NOD2, PTPN14, RIBC2, RPE

Column: DataSheet_2.xlsx-Table_S2-Unnamed_185
Caption: cell-related genes were obtained from Bindea et al. (24) and Robert L (25). ( **Table S1**)  Click here for additional data file
Genes (12): AKAP10, AKAP12, ARPC5L, B4GALT4, C5AR1, CAP2, CSF2RB, IL15RA, PLPP1, PTCD2, SKIL, TSPYL2

Column: DataSheet_2.xlsx-Table_S2-Unnamed_186
Caption: cell-related genes were obtained from Bindea et al. (24) and Robert L (25). ( **Table S1**)  Click here for additional data file
Genes (12): DEPDC1, EMP3, ERAP2, GPI, MAP3K1, MXRA5, NGB, SLC3A2, SPRY4, ST3GAL5, TES, TNIP2

Column: DataSheet_2.xlsx-Table_S2-Unnamed_187
Caption: cell-related genes were obtained from Bindea et al. (24) and Robert L (25). ( **Table S1**)  Click here for additional data file
Genes (12): ASB7, BCL3, C1R, CBL, CLEC5A, EIF2S2, FOXC2, KIF5A, RRAGD, S100A4, SCN9A, VCPIP1

Column: DataSheet_2.xlsx-Table_S2-Unnamed_188
Caption: cell-related genes were obtained from Bindea et al. (24) and Robert L (25). ( **Table S1**)  Click here for additional data file
Genes (12): CASP3, CD9, CXCR4, GLS2, HSPA1A, IER3, LALBA, MYO15A, NTM, PANX1, SHE, TACR3

Column: DataSheet_2.xlsx-Table_S2-Unnamed_189
Caption: cell-related genes were obtained from Bindea et al. (24) and Robert L (25). ( **Table S1**)  Click here for additional data file
Genes (12): ALDH9A1, ATP2A2, CCND3, CMKLR1, COL5A1, ENO2, FJX1, NIN, PDCD2L, RAF1, SLC4A4, SLC5A5
